Gene lists read by software from the paper's tables and supplementary files (Rummagene). Names were converted to human gene symbols, whatever the organism studied; row order is not kept.

Genes (24): AK2, APOC1, CERK, CFI, CP, CRABP2, CYP2D6, ENO1, ETV5, EZH2, HGF, IGFBP3, MCM6, NUSAP1, PCLAF, RAC2, RACGAP1, RCSD1, SCUBE2, SIPA1L2, THBS2, TOP2A, TPX2, VCAN
Column: NIHMS349620-supplement-5.xls-Sheet1-Unnamed_1
Caption: significantly associated with recurrence after radical prostatectomy at FDR of 4% (Figure 1 and **Supplementary Table S2**)

Paper: PMC3360134
